Paper: PMC13558545
Gene lists read by software from the paper's tables and supplementary files (Rummagene). Names were converted to human gene symbols, whatever the organism studied; row order is not kept.

Column: ActaDv-106-0792-s0004.xlsx-Table_S10-genes
Genes (63): RNF115, GUCA2A, MRPL34, EID1, AVIL, SLC25A11, DIS3, CMC2, SUB1, COX6B1, SRP14, DDX5, TIAM1, PACS2, ERRFI1, ANP32A, MORC3, DHFR2, UFSP2, CTBP2, XDH, CRK, KATNAL2, PALM3, SAP18, COL6A2, HYOU1, UGT2B7, COL19A1, PGK1, OSTF1, TPH2, DSTN, HCK, SDF2L1, TCERG1, BUD31, C1orf115, PCF11, NDUFB3, CD2AP, ARMCX3, PNPLA6, SYT12, BTF3, ANAPC11, NOM1, ZNF573, ITLN2, MAN1C1, NALCN, MTIF3, SH3TC2, SELENOO, GLMP, SEC22C, UACA, HLA-DRB5, SMTN, NDUFAB1, PDCD11, HLA-DQB1, NPFFR1

Column: ActaDv-106-0792-s0004.xlsx-Table_S14-gene_name
Genes (227): OR3A3, LYPLA2, PPP1R7, ATRN, ATP5MK, ARPC3, RPL15, ATP5PB, DDX17, HDGF, MBD6, YY1AP1, LMOD1, ABLIM1, RPS4X, ABCC8, PAPPA2, RPS27A, RPL23A, ZMAT1, ACTN4, GPRIN2, ETS2, ABCG2, PPFIBP2, ANKRD11, NRBP1, GRIK2, SCAPER, CLDN7, RPS18, FPGT-TNNI3K, KIF21A, SERP1, WSB1, SI, RPS16, GPANK1, EMC9, USH1C, NIPBL, ZNF611, CYP4F12, RPL10A, SPTBN1, RPL27A, RRBP1, ARHGEF18, IL10RB, HMGN5, TMEM139, PUM1, RPL26, EBLN2, SYT12, ACADVL, NCBP3, AP3D1, PDZD2, NAP1L4, NDUFA13, TRDMT1, ATP1A1, DNAH3, SLC15A1, ROMO1, TAPBP, FRG1, MS4A2, ADH5, AFG3L2, PPIA, PMS1, TLK2, INSR, AUTS2, MCFD2, SLC33A1, PWWP2A, ITSN2, TMEM259, UBE2L6, ARHGEF11, DDX27, AP5M1, CWF19L2, DUSP1, PRSS8, ST14, MARF1, WASF2, DSP, CDIP1, RBM17, FBXO9, SERF2, COX7A2, CDH17, MLH1, PHF14, PDLIM3, MEIS2, GSDMB, RGL1, PTPN14, YARS2, RYR1, SULF2, PALLD, VIRMA, GUCA2A, PTPRB, KCNN3, TRIP11, YPEL2, RASSF1, CYP3A5, DNM2, CLK3, SFPQ, IFITM3, CYB5R5, SPEN, TDRD1, ITGB8, ZNF600, SSU72, CEP63, ATN1, SON, CFDP1, PRPF38B, RBM6, ATP5MC2, TTL, SH3PXD2A, MS4A10, NUP188, CDH6, ENTPD6, CRK, SLC4A4, SEMA3A, ZFR, PNN, MFSD11, ARMCX3, HLA-DPA1, RPL10, MRPL57, BRD2, PRDX1, DDX46, HNRNPA2B1, HLA-DRB1, C8A, HMGCS2, OXA1L, CCDC191, MCM8, NCKAP1L, CDC42BPB, FBXL13, MYO5B, B3GALT5, IER2, SMDT1, RBM28, LRRC7, TPT1, SH3TC2, PRP4K, DIS3, NUP58, CLPTM1L, TRA2A, SLC16A3, EP400, ACAP2, SURF4, SLC22A9, TXNRD1, HSPG2, UQCRH, COX5A, UQCRB, SNX19, SMIM22, CAMK2N1, EXOSC8, KRT8, LRTM3, PHPT1, BCCIP, YWHAH, TMPRSS15, IL18BP, PDCD7, KIAA1671, PHF20L1, NME3, CRYZL1, CPSF1, CD84, SFSWAP, GOLM1, XPA, DOCK8, PTK2B, MORC3, WFS1, DPM1, TRA2B, ANKS1B, OTUD6B, LMO7, TMTC3, ZFP36, LIG1, ELOB, PSMB3, TMEM232, CDC40, MCTS1, ZNF793, ACSS1, PPP4R2

Column: ActaDv-106-0792-s0004.xlsx-Table_S18-genes
Genes (143): FAT1, ATG10, GRK2, GPRIN2, PRSS8, CDH17, RPL23A, RNF216, ITLN2, SSRP1, ITSN2, DDIT3, ZSWIM8, ZRANB2, RBM6, TRIM44, PWWP3A, MUC2, IFITM3, SPTBN1, NME3, SH3TC2, TRA2A, XDH, ZKSCAN1, TMEM139, RASSF1, SSU72, OXA1L, CLK3, ARPC3, DUSP1, GRIK2, PPIA, ATP5MK, LRTM3, PUM1, THOC2, BRD2, ROMO1, DHX9, SEMA3A, SLK, HLA-DPA1, RPL10, CAST, NDUFA13, FLII, MLH1, ATN1, TIA1, PDCD11, HINT1, PKD1L2, AP1B1, COL6A1, PRPF38B, FPGT-TNNI3K, PWWP2A, TMEM106C, NIPBL, QSOX1, SFPQ, CD2AP, HNRNPM, ENTPD6, EZR, ACAP2, RPL15, POLA1, UBE2L6, UQCRB, TMPRSS15, CYP3A5, MCM8, IL10RB, EPCAM, LIMA1, SLC15A1, SFSWAP, GUCA2A, TPT1, DIS3, COX7A2, RPS16, SMARCC2, TAOK2, UQCRH, RIPK1, LIG1, DDX27, SI, LMOD1, RIMS2, CNTLN, RPS4X, AFG3L2, ABCC6, GNA11, LMO7, FRG1, RPL26, SUPT6H, COL1A2, NCKAP1L, CWF19L2, YARS2, TDRD1, MFSD11, CD84, RB1CC1, PAN2, NAP1L4, CDH6, SLC16A3, RBM17, EIF3K, SMIM22, CPSF1, CRYZL1, ZNF600, CTBP2, TAPBP, MBD6, CA2, DOCK8, RPL10A, RPS20, OR3A3, EXOSC8, SNX19, RPS27A, ARHGEF11, XPA, KCTD3, TRIP11, SERP1, RSRC2, PES1, FBXL13, OTUD6B, SURF4, GTF2F1
